Paper: PMC7169951
Source: Rummagene, which extracts columns of genes from supplementary tables. Genes are given as human symbols even where the study used another organism, and not in the table's order.

Column: ijmm-45-06-1909.nxml--Target
Caption: Real-time PCR System (Bio-Rad Laboratories, Inc.). The primers used for PCR are presented in **Table I**  Sequences of primers used for RT-qPCR analysisGPNMBNGFBDNFNT-3NCAMN-cadherin CCGAPDH
Genes (6): BDNF, GPNMB, NCAM1, GAPDH, NTF3, NGF
